Paper: PMC5548421
Gene lists read by software from the paper's tables and supplementary files (Rummagene). Names were converted to human gene symbols, whatever the organism studied; row order is not kept.

Column: v1.xml-Table_1-Gene
Genes (6): POMGNT1, NEB, RYR1, TTN, COL6A1, DMD
